Gene lists read by software from the paper's tables and supplementary files (Rummagene). Names were converted to human gene symbols, whatever the organism studied; row order is not kept.

Genes (21): IGFBP5, HP, ANG, CCIN, HBB, CFAP68, CPA5, SAMD15, DNASE2, ARHGAP11A, APP, CTSC, TSPAN6, A1BG, SPMIP10, RBP4, CIT, CRIP2, EFEMP2, C1RL, MMP2
Column: Table_3.DOCX-0-Gene_names; Table_1.XLSX-UP-Gene_names
Caption: control and vitrified spermatozoa were analyzed (Supplementary Figure 1). The R2 values ranged from 0.5**3**  Click here for additional data file

Genes (117): A1BG, PPP6R1, SF3B2, DFFA, CDC34, CRLF3, LSM8, ACSL3, G6PD, CRYZL1, APP, PSPC1, METAP2, XRCC5, XRCC6, HARS1, LTA4H, NRBP1, CHKB, MTCH2, CAMK4, RPL8, RPL30, RTN4, DNAH2, SNX2, ACTL7B, SRP9, PABPC1, HDAC6, NT5C, ATP6V1H, HNRNPD, NUCLEOLIN, SH3BGRL, TMSB4X, RPE, RPL36A, ARIH1, EIF4A2, PURA, GPS1, TBCA, DDX3Y, PSMG1, RBBP4, HMGB1, DNAJA1, DYNC1LI1, TARS1, THOP1, TKTL2, MYO1C, CAPG, VDAC3, NADSYN1, CBX3, PGLS, RPL32, EIF4G1, BOLA2, EIF3H, SNX9, PPP6R2, PLAA, TPM3, PRPSAP2, COX6C, TSN, HSPBP1, HSD17B4, EHD1, TMOD3, PCBP1, FKBP5, DDX17, RPS17, VPS28, ARCN1, H2AZ2, SND1, FTH1, SPTBN1, ACOT8, SEC22B, GYG1, GMPS, HDLBP, DDOST, PIN1, ILF3, NQO2, SBDS, RPS19, TP53I3, ATP2A2, EIF3D, NME2, ADPRS, DDX1, HUWE1, DYNC1H1, ISYNA1, MYH10, RPS10, DDX39A, VASP, TKT, SPTAN1, GET3, HNRNPA2B1, ARID4A, PSME2, MTHFD1, AK2, HNRNPU, TMEM205
Column: Table_2.DOCX-0-Gene_names
Caption: proteins were in low abundance and 21 proteins were in high abundance after vitrification (**Supplementary Tables 2**)  Click here for additional data file

Genes (18): RPS17, PPP6R1, SPMIP10, NADSYN1, TLN1, TKTL2, CBX3, SND1, GMPS, PCBP1, ATP2A2, SRP9, DNAH2, CTSH, LTA4H, RPS10, HSPG2, TBCA
Column: Table_4.DOCX-0-Gene_Name
Caption: control and vitrified spermatozoa were analyzed (Supplementary Figure 1). The R2 values ranged from 0.53**8**  Click here for additional data file

Genes (17): ARHGAP11A, ARCN1, RPE, PPP6R2, VDAC3, SETSIP, RPS19, NT5C, SYAP1, DNASE2, DNAJA1, RBBP4, DDOST, SMOC2, PURA, XRCC5, G6PD
Column: Table_4.DOCX-1-Gene_Name
Caption: control and vitrified spermatozoa were analyzed (Supplementary Figure 1). The R2 values ranged from 0.53**8**  Click here for additional data file

Genes (8): RPL32, SAMD15, AK2, XRCC6, RPS27, HUWE1, GPS1, MYO1C
Column: Table_4.DOCX-2-Gene_Name
Caption: control and vitrified spermatozoa were analyzed (Supplementary Figure 1). The R2 values ranged from 0.53**8**  Click here for additional data file

Genes (32): MMP2, CFAP68, SH3BGRL, TKT, LANCL2, SPTAN1, C1RL, CFAP70, CIT, ACSL3, NME2, TPM3, FAM209A, FN1, HDLBP, EIF4G1, KHDRBS1, ISYNA1, FNTA, DFFA, PSMG1, EFEMP2, APP, H2AZ2, TSN, TMEM205, PGLS, SNX9, TSPAN6, ATP6V1H, BOLA2, FKBP5
Column: Table_4.DOCX-3-Gene_Name
Caption: control and vitrified spermatozoa were analyzed (Supplementary Figure 1). The R2 values ranged from 0.53**8**  Click here for additional data file

Genes (24): TARS1, RTN4, GYG1, CCIN, HDAC6, NQO2, A1BG, HP, GET3, HNRNPD, CDC34, HMGB1, HSD17B4, IGFBP5, RPL18A, ADPRS, PIN1, HBB, STX12, RPL14, NRBP1, CAMK4, ANG, PSME2
Column: Table_4.DOCX-4-Gene_Name
Caption: control and vitrified spermatozoa were analyzed (Supplementary Figure 1). The R2 values ranged from 0.53**8**  Click here for additional data file

Genes (87): CSNK2A1, PHKB, CIT, NUDT4, NAGK, NUDT2, PPP6R1, PTPRF, PPM1A, PPP1R2C, PRKAR1A, PPP6C, NUDT5, IMPA1, PDXK, PFKP, PRKAR2A, AKAP4, CSNK1A1, PPP1R7, CABYR, PPP2R1A, HK1, PIP4K2C, PFKM, PPME1, SAXO4, MAP2K2, PRKACA, ACYP1, ACP1, GK2, PPP6R2, CAMK4, PPP3CC, AKAP3, NME3, NME5, NME1, CAMK2D, PTPA, PFKL, GSK3A, CPPED1, PPP1CC, CKB, FBP1, PPP3CA, MARCKS, PPP5C, PGK2, PGAM5, EPHX2, PPA1, DGUOK, PPEF1, STRAP, PPP1CB, PPP2CA, PGK1, AKAP14, LHPP, NME2, GK3, AK1, PPP4R1, TKFC, ANKRD28, CHKB, CSNK2B, PRKACG, THTPA, ENOPH1, PPP4C, AK8, MINPP1, PTPRS, PRKRA, NME7, ACP3, AK2, PGP, PTPRJ, PHPT1, CSNK2A2, PKM, AK7
Column: Table_11.DOCX-0-Gene_names
Caption: phosphatases have been identified in the spermatozoa, some of which are altered during vitrification (**Supplementary Table 15**)  Click here for additional data file

Genes (59): SPTBN1, DNAI2, DCTN4, DNAH7, DYNC1LI1, DCTN2, TPM3, ARPC3, DNM1L, DNAI1, ACTN1, PFN1, ACTR3, TLN1, DCTN3, CAPN2, CAPZA2, ARPC4, ACTR1B, ACTRT2, SPTAN1, DYNC1H1, ACTR10, CAPZB, ACTN4, ACTG1, CAPNS1, DNAH8, ACTL7B, ARPC2, TMOD3, DNAH2, TPM4, ATRN, DYNLRB2, DYNLT1, DNALI1, CAPN1, DYNLL2, DNAL1, DYNLL1, CAPZA1, DCTN1, PFN2, ACTR2, DYNC1I2, VASP, ACTA1, ACTL9, DNAH12, CAPZA3, ARPC1B, DYNC2H1, VCL, ACTL7A, DNM2, ACTRT3, ARPC1A, DNAH17
Column: Table_8.DOCX-0-Gene_names
Caption: proteins in the spermatozoa, some of which are differentially altered in particular treatment groups (**Supplementary Table 12**)  Click here for additional data file

Genes (14): TUBA3E, TUBA4A, TBCD, TUBB2A, TTLL12, TUBB, TBCA, TPPP2, TUBB8, TUBA1A, TUBB4B, TUBA1B, TBCB, TUBA1C
Column: Table_9.DOCX-0-Gene_names
Caption: spermatozoa tail. Several tubulins were identified, and none of them was affected during vitrification (**Supplementary Table 13**)  Click here for additional data file

Genes (33): ADAM10, ZPBP, CDH1, TEKT1, PDIA6, LYZ, PDIA3, ADAM32, SPAM1, SOD2, ADAM7, ADAMTS1, P4HB, IZUMO2, PDIA4, LYZL1, LYZL6, LYZL4, ADAM9, IZUMO1, LYZL2, TEKT5, ZPBP2, TEKT4, PDILT, CLGN, TEKT2, CAT, SOD1, IZUMO4, GLIPR1L1, CALR, TEKT3
Column: Table_13.DOCX-0-Gene_names
Caption: spermatozoa–egg interactions were also identified in the spermatozoa, but not damaged during spermatozoa vitrification (**Supplementary Table 17**)  Click here for additional data file

Genes (1693): MAN2C1, COL18A1, ANXA1, CYC1, RPS11, MLEC, MYH10, LMAN2, PSMC1, AKAP19, EEFSEC, ERP29, PSMA5, ENKUR, LDHA, CIMAP1A, PSMC2, LSM8, PPP6C, CRTAC1, PDXK, KHDRBS1, GCN1, CES5A, ARIH1, DNAH8, LIPE, FKBP4, VPS28, OGDH, PCBP2, GSTM3, CST6, PSMD9, GSTO2, PSMC3, RAB3D, RNH1, HSPA13, HNRNPL, SEPTIN12, TSSK1B, SEPTIN7, CMAS, MPI, DYNLT1, SGTA, HYOU1, SPAG9, KPNB1, SERPINA1, VSTM2L, NAGLU, SPATA6, RALA, PSMD3, VCP, BLVRB, FAF2, HMGB1, GLRX, PAFAH1B2, PDIA3, C6orf163, PLS3, CIMIP4, NUCB1, ERLIN2, SPARC, CUL2, LYZL4, PITRM1, HMOX2, AGRP, PKM, CFAP57, GPD1L, PSPC1, RAB27B, RPLP0, RAB27A, ACRV1, AK1, SPINT3, LAP3, GNB1, RPL30, ACTN4, RAB3B, AKR7A2, GFPT1, RANBP1, GLB1L, PTBP2, YWHAH, LYZL6, ACRBP, NPM1, CFAP70, AK2, CCT6A, SPAG8, SYPL1, TXNDC17, HNRNPM, SELENOP, PRPSAP2, GANAB, APOA1, AGRN, OTUB1, RPL7A, PARK7, FTMT, AP1B1, NBL1, BAG5, PPIF, FASN, S100A10, AFM, ACTL9, ADAM7, LIPA, WDR1, HADH, AGT, CRYM, SLC25A11, GMPPA, S100A11, DYSF, SPACA7, PSMC6, CTSB, BSPH1, EIF4A1, LAMP2, PSMB7, RRBP1, SOD1, ARRDC5, PAICS, PEA15, ACADS, RPL32, IGFBP4, NAPA, GMPPB, PATE4, TSGA10, TWSG1, A1BG, PSMA7, GCA, UQCRC2, CSNK2A2, SYNGR4, FAM114A2, CLGN, HSPA5, DNAL1, WDR11, PRDX2, RPL19, WDR77, SHCBP1L, TXNRD2, CT47A1, CAPZB, ARCN1, RPS20, PRCP, CHKB, CSNK2B, HSPD1, ENOPH1, LTA4H, PPT1, FNTA, PSMD1, SOD3, TPPP2, BGN, AK8, TALDO1, UMOD, PSMB5, LCN2, XPO7, GALNT12, AHCYL1, CTBS, FAM3B, IPO5, TUBA1B, UBE2V1, EIF5B, MTPN, EIF3F, SBSPON, DNM1L, RTCB, EEF1G, DDX3Y, RPL36A, LMAN1, LSR, TRAP1, NT5C2, UBXN11, CFAP161, IFT20, SEC22B, PTGR2, GET3, LRRC37A3, EIF4E, APOA2, HARS1, CTSD, PEBP1, APEH, ALDH4A1, CD2AP, LDHC, GPX4, PDCD6, RPL11, EFEMP2, IDH1, AARSD1, ETFA, GPX1, ATP2A2, RAB7A, RPL3, SFN, ORM1, HDLBP, ADAM9, SH3BGRL3, YWHAB, GLA, TEKT3, PCYOX1, SPTBN1, RAB8A, CCIN, HBA1, PPA2, TMOD3, SPATA32, BAG6, EIF3E, ALDH1A1, CLTC, SPACA3, USP7, TGM2, PDE10A, ACP1, HSPH1, GSTM2, TUBB, CMBL, S100A8, GP2, EIF3H, ROPN1, SEC23IP, CPNE3, ATL3, MDH1, SPAM1, MYL6, PYGL, SPESP1, UGGT1, ROPN1B, DNAJC5, PLBD2, AKAP3, PGAM1, DFFA, RAP1A, APLP2, TINAGL1, SSR4, PLBD1, LGALS3, CHCHD6, DSTN, ATP5F1B, HNRNPK, TSNAX, ADAM32, PSMD5, NRDC, NT5C1B, MNS1, DNAJB8, IL4I1, CCT8, TXNL1, RPL4, PSAP, HNRNPA2B1, RSRC2, AZGP1, CFAP210, TGM4, FUCA1, SPTAN1, CPE, GMPR, COPS6, CPD, PPP1CC, RPL17, IARS2, LPL, PTPRF, THTPA, MXRA5, GAA, PSMD4, AOC1, MYDGF, IMPDH2, SCCPDH, RSPH6A, DLST, CFAP90, CYB5R2, RSPH3, EEF1D, PLA2G2A, EIF3A, AIP, CD44, ART3, ERO1B, DRC3, VDAC2, CRYZL1, TTLL12, TEX47, DDAH2, TEX101, NPLOC4, CD9, RAB6A, ANXA6, FAM170A, STYXL1, TBCD, ODAD4, RPS10, DNAJA1, ANPEP, DDOST, PPM1A, MYO1C, NHERF1, ADPRS, SEMG1, IQCN, VAT1, COX4I1, COPA, PEBP4, LRRC37B, VWA1, XPO1, RPN1, DNPEP, TPI1, CFAP276, ALAD, INSL6, SLC2A5, RPL27, B4GALT1, GPC1, RIBC1, MAMDC2, TEX55, PLOD1, IZUMO2, LRRC23, NRP1, TKTL1, TUBA4A, RPS23, CIRBP, MICAL1, SERPING1, CARS1, ATP6V0D1, CAPG, STARD10, GSTZ1, TWF2, TNPO1, DNAJB1, S100A9, DNAH12, TSBP1, OLFM4, SAXO1, CARM1, NDUFS6, MAT2B, RPL35, PRDX6, DDAH1, AKAP4, EQTN, DYNC1I2, DHX9, TWF1, UQCRB, GNAI2, PDIA4, TXNRD1, PACRG, FNDC8, PDHB, RARS1, PSMA4, LARS1, ZNRD2, SNX9, SAXO4, SPANXB1, ZG16B, PSMC5, SNX6, UBA5, AAAS, GLG1, ERGIC2, SAR1B, CD63, BKGD, TFG, ICE1, CAPZA2, ILF2, CHORDC1, ANXA3, ATP5F1A, DNAJB6, C1QBP, HSP90AA1, CD177, RAD23B, ECHS1, CD55, ARFIP1, LIPG, ITM2B, DCXR, HSPA1L, PIP, RAB2A, IMMT, NPNT, RPN2, GPC4, PIN1, PRKAR1A, RPS17, ECM1, ATP5F1C, ACYP1, COX7B2, APCS, ATP6V1F, PPIC, ADSS2, ISOC2, TSPAN6, GAS6, PGLYRP2, PFKL, GRPEL1, FSIP2, NPR3, CRYL1, PAFAH1B3, NUP35, IMPA1, CABYR, PPP4C, DCPH1, ACTR3, HSPE1, ACTR1B, C3, AHNAK, LCMT1, CDC42, DBI, CORO7, RNASE1, SQSTM1, KRT18, CAPZA1, RUVBL2, BANF1, EIF2S1, UBTD2, EDDM3A, SRSF1, RAB18, NEFH, CFAP68, AACS, TEKT4, HNRNPD, YWHAZ, DPP7, CFAP126, TUBA1A, DKKL1, LAMB2, PTPA, CHGB, SNAP23, PEPD, CLU, RPL28, TMEFF2, SPATA20, HSD17B4, HUWE1, SRSF3, SERPINA7, FARSA, DNAI4, NADSYN1, CNDP2, ATP1A4, STAT3, RPS3, CLSTN1, CA4, PLA2G7, CST3, PSMB2, GK3, ARSA, ECI1, NRBP1, ACTL7A, ACO2, AMBP, GAPDH, PCBP1, RPS2, IDH3A, NAP1L4, DYNLL2, EIF5, PTPRJ, TMSB4X, PFKM, LANCL1, APMAP, RPL26, GGPS1, PDILT, CYCS, CRISP1, STX12, YWHAQ, GDI1, COPG1, RIBC2, TEKT5, PRPS2, RPLP2, NUDT2, PSMA8, GLB1, CFAP77, ACP3, ARPC4, ODAD1, CAB39, USP4, SEPTIN10, EIF3M, AHSG, IDH2, ASRGL1, HIBCH, CFAP52, SEPTIN2, BAG2, XRCC5, PSMD7, HPRT1, LTBP3, COX7A2, NUP210L, XPNPEP1, RPL5, QRICH2, SPMIP9, SEMG2, KGD4, DARS1, APP, EML4, DCTN2, QSOX1, MSN, FCGBP, THSD4, UBA1, CORO1A, PITPNA, CNPY2, DCAF7, MPST, COPZ1, GGCT, RPL15, NAXE, NDUFA2, PRMT5, GGH, PDHX, TPD52L2, CYB5A, IGF2R, NDRG1, TFF3, ISOC1, ASS1, MTHFD1, TRIP13, MOGS, ABHD14B, G6PD, ODF1, SEMA3C, SDC2, BOD1L2, TMPRSS2, PTPRS, GMPS, CDC34, FABP5, ATIC, TOM1L2, SLC25A10, RPE, PAFAH1B1, MUC5B, SDCBP, RPL22, CCT2, ZPBP, PSMD2, TXN, SPOCK1, UFD1, RPS5, YBX2, ARPC2, SCFD1, CTSC, ALDOA, SDF2L1, DYNLRB2, KIF5B, GRN, PSME4, SPANXD, BLVRA, HSPA2, RPSA, NT5C, NME7, DYNC1LI1, SPA17, ANG, ACR, SMPDL3B, SDHA, SYAP1, LDHB, LEFTY1, P4HB, ZPBP2, PSMD12, TIMP3, LGMN, RAC2, HDDC2, UQCRH, PSMD11, ATP5IF1, TEKT2, DCUN1D1, COPB2, ADRM1, ACTR2, GRHPR, UBQLN1, NACA, PHB2, RSPH9, GYG1, WFDC2, NUDC, GART, AKR1A1, MARCKS, TUFM, SPACA1, CYB5R3, ENO1, FLNB, C1orf56, DYNLL1, EEF1A2, FMOD, NDRG3, NUP205, MIF, PGM3, TCP11, SRI, CDV3, ATP6V1G1, SPINT1, PPP4R1, CCDC63, ELOB, SPCS2, TUBA3E, RPS6KA3, STK39, EIF2B2, CAPN1, TOMM34, LYZL2, HNRNPA3, PPA1, KLK2, HSD17B10, IVD, CRYZ, NGLY1, SPON2, NPC2, NARS1, FAM3D, BPIFA3, STAT1, SDHB, EFHC1, AGR2, TMED7, ACTR10, ARFGEF2, CACYBP, FAAH, EFCAB5, NEU1, HBB, RPS18, RALB, SLC25A4, CRISPLD2, PRSS54, ECPAS, HINT1, ACO1, RTN4, FHL1, ECI2, MATN2, PPP3CC, CPM, IQGAP2, KLHL10, PSMA1, LDHAL6B, GDF15, ERP44, LAMC1, CALU, CRYAB, DDB1, UCHL5, CPT2, TKT, SPACA9, CPA5, IQGAP1, MDH2, SPAG6, GLRX5, LHPP, ADAM10, CHID1, KARS1, HSPA8, B4GALT4, DDI1, NIBAN1, TPM4, TMED4, CKB, ATP5ME, LRG1, TEX44, PPIA, ARL3, SPACA4, STOML2, ATP1A3, GLRX3, CCDC27, CABS1, H2BC1, TIPRL, POC1B, HDAC6, LYZL1, DNAJA4, WFDC8, RBX1, EML2, CFAP58, CTSZ, CST4, LYPLA1, COL11A2, CUL4A, RPS25, SPINT2, SPMIP4, ACOT8, STEAP4, PSIP1, ACTG1, NIT1, ACSBG2, SOD2, ODAD2, CCT3, CDH1, FGL1, KPNA2, CAND1, SSNA1, PFN1, EIF3G, PSMF1, ELSPBP1, POR, NME5, NUP214, DPCD, RSPH14, MDK, DECR1, CRIP2, RPS9, DNALI1, PTN, CUL3, A2M, HINT2, GOT1, IFT25, TEKT1, SULT2B1, DEFB126, TPT1, USP14, H1-6, IGBP1, TEKTIP1, CORO1B, NAGK, TBCA, APRT, RPLP1, PGP, NUBP1, GNL1, NID1, PPP1R2C, SUCLA2, FXR1, PSMD14, FSTL1, UBL4B, CPVL, CIAPIN1, GNPDA2, MTCH2, PDCD5, SPMIP7, KNG1, UAP1, TMEM205, CRK, LACTB2, CANX, MANBA, APPL2, ORM2, MIA3, NIF3L1, AP2A2, TAGLN2, PYCR3, AK7, RPS8, FDPS, DPEP3, GLUL, CISD1, ETFB, HSPA4, AQP5, DTYMK, ISYNA1, ERAP1, CBY2, CPPED1, RPL18, TBCB, FARSB, SPINK2, PSMD6, ATP5PD, UPF1, CCT7, IZUMO4, ATXN10, SPATA18, PYGB, LTF, PRDX1, ESD, ARHGAP11A, TMEM190, MYL6B, GALM, HEXB, NUP155, CRISP3, BANF2, PRM2, PRSS58, HVCN1, SFRP1, CIMAP1B, KIF9, ISCU, RHOA, EHD1, PGAM5, PRKACG, ILF3, MVP, NDUFV2, SERPINA5, PRSS50, PHGDH, QDPR, ACE, PTGES3, TIMP2, MSMB, EIF3L, NUP58, COPB1, CD109, NUDT5, ATG4B, ALDH1A2, STMN1, CBX3, KLK11, CLN5, ARHGDIA, ATP6V1H, VPS4A, CSNK1A1, ARPC1A, NDUFB9, IPO4, PGC, ARHGDIB, HEXA, PIP4K2C, RTRAF, PGM1, SPATC1, MANF, DDX1, SMS, LAMA5, NUP54, PFKP, DCTN3, DNAJC3, RCN1, ACLY, CFAP44, PDIA6, DDX39A, ACAT1, AOX1, AIFM1, GSK3A, TTR, IDE, PSMA3, GNB2, FTH1, TXNDC12, PRKRA, NDUFV1, EPRS1, HAGH, CUTA, PGD, XPOT, OXCT1, EIF3I, TGFBR3, TSN, IDI1, HSP90AB1, PRDX5, GFUS, RACK1, SAR1A, ACADVL, HADHB, CFAP96, H4C1, ARMC12, SIL1, NUCB2, CRAT, GMPR2, HSPA4L, B2M, FH, PDCD6IP, PLAA, ATP5PF, CBR1, CA2, ECH1, FKBP5, TP53I3, UCHL3, COX6A1, SH3GL3, SPMIP6, RANGRF, HINT3, FAF1, CCT5, SBDS, SORD, PITHD1, LASP1, IARS1, DNAJB13, GNS, TXNDC2, PSMC4, TIMP1, RPS16, ARPC1B, SHTN1, ME1, PPP6R1, H1-2, NDUFA5, AASDHPPT, SERPINB6, UBE2M, RAB5C, ADH5, RPS13, RPL9, DHRS11, NME3, XRCC6, CPQ, FLOT1, CSTB, PSMB3, FAM209A, PRSS37, ACTL7B, HTATIP2, NANS, EFHC2, PRKACA, HNRNPU, PSME1, SHMT1, NDUFS1, UBA3, VTN, ETF1, RABGGTA, ADGRG2, COX6C, CNPY3, CAPN2, HNRNPF, CZIB, NDUFA8, COL9A2, FLNA, PIGR, PGAM2, NAE1, RAE1, ITFG1, COPE, HNRNPUL2, PSMA6, PDHA2, GARIN5B, RPS19, PTRHD1, CTSF, HSP90B1, TKFC, MSLN, DCDC2C, STRAP, IRGC, VCL, PA2G4, CRIP1, DYNLT2, RPS12, PLIN3, TPM3, DNAJB11, ALDOC, EIF3D, ATP5PO, AKR1B1, NUP88, PPIB, RBP4, SEC31A, ATP6V1B2, PIERCE1, SNX3, SPAG16, COMT, DYDC1, RPS4X, RPL13, SNX2, MROH2B, IGFBP5, APOH, RPS15A, NPEPPS, LYZ, GLOD4, CTSL, SPAG17, TMPRSS12, EEF1E1, TPP2, CSE1L, SH3BGRL, PRDX4, DYNC1H1, DLAT, DGUOK, GLIPR1L1, YWHAE, SRP9, GLO1, KPNA4, PCMT1, MYG1, LGALS3BP, PFDN2, DHRS7, CCDC7, CAPZA3, CAD, NAGA, RNASE4, MUC6, TRIM42, PSMB4, BASP1, CTSH, SEC13, AP1G1, PSME2, PPP6R2, PIERCE2, GPI, PFDN5, RPS7, GSS, CCS, VDAC3, RPS21, PCYT2, HSPA9, EIF4H, TXNDC5, IDH3G, PPP1CB, LSAMP, CHCHD3, NAP1L1, PLA1A, PRSS8, TMED10, DRC4, SFPQ, DNAH17, CLIC4, LIFR, DCD, DAZAP1, DNM2, LZTFL1, CMPK1, ABCF1, DRC2, ATP6AP2, HGD, SLC2A14, PDHA1, KLC1, SPATA33, CYB5D1, GM2A, DNAI2, PATE1, RARRES1, ARL1, CFAP20, USP5, ATP6V1A, ARPC3, VAPA, STXBP2, ACAA2, SRPK1, EFHD2, PPEF1, MMP2, EDDM3B, SUGT1, PRXL2A, RPL27A, SERPINC1, LRPAP1, SEPHS1, RALY, PPP2CA, SPATA31F1, WFDC9, RANGAP1, THOP1, MAP2K2, RPL8, FKBP3, STK11, HNRNPH1, CDC37, RNASET2, RCN2, HTRA1, DCTN4, RPL12, ARF4, B3GAT3, GBA1, OXSR1, ALDH9A1, PRKAR2A, SPMIP2, PATE2, ARID4A, BRK1, TBL2, GAPDHS, ACSL6, RPS6, CHMP4B, RNPEP, MGAM, CFL2, IGFBP2, SLC25A31, PGLS, SAMD15, ANXA11, RPL18A, ACAT2, USO1, DNAJB9, ALDH1A3, TUBA1C, DLD, CCDC40, SCGB1D2, MFGE8, HIP1, GC, COPS3, LANCL2, DEFB129, GSR, UBXN6, CCT4, UQCRC1, NUP93, MYH14, ASAH1, NAMPT, PBDC1, CFAP251, ATP1B3, PPP1R7, NDUFS8, ACTRT2, ABHD10, PGK2, COX6B1, BOLA2, CLEC3B, MME, SF3B2, CAST, PSMD8, AKAP14, ATP2B4, SH3GLB1, SSBP1, KTN1, MYO6, LCP1, EIF3J, NUDCD1, TUBB2A, KPNA3, RPS3A, PRSS12, RNASE13, COX5A, PURA, AIMP2, AGL, CAPS, VIM, SLPI, UBA6, SUMF2, LMNB1, GOLM1, PSMD13, EEF2, EPHX2, PSMG1, HK1, SCPEP1, YARS1, RPL14, DAG1, LIPI, NIPSNAP3A, HP, COXFA4L3, PNP, DDX4, HADHA, RAB2B, RBBP4, RPL7, RAB1A, AGPS, AP2B1, DPY19L2, TKTL2, RPS24, RPS28, PPP2R1A, ANXA4, CLMN, NUP43, RPS27, IPO7, TCP1, PFN2, NDUFS3, ODF2, RPL10, DIABLO, UCHL1, CD38, CARHSP1, CRISP2, HSPG2, CIMIP2A, FKBP2, PREP, FAHD2A, SMPD1, GUSB, SKP1, EIF3K, DPP3, AIMP1, METAP2, RPL23A, EIF6, VASP, CPZ, EIF4A2, CFAP45, COPS5, EEF1B2, MTX2, FAM209B, GSPT1, FN1, IMPDH1, CETN1, MLF1, ACTR1A, TRIML1, DYNC2H1, DNAJA2, CUTC, NUCLEOLIN, NME8, C1RL, COX5B, FKBP1A, DDI2, SMOC2, ACSL1, AARS1, THBS4, NUP98, OTUB2, CAMK2D, HSPBP1, CYLC2, RAB1B, BLMH, KLK3, TF, PRDX3, STOM, UGP2, LAMP1, FBP1, TXNDC16, LCN1, DEFB118, NSFL1C, YWHAG, PGK1, ODAD3, PRKCSH, RAB10, NUTF2, BTD, TSPAN16, SPMIP5, OPLAH, ARMC3, COASY, IZUMO1, EIF3B, PHPT1, NDUFS2, GDI2, CS, RSPH1, TLN1, CYLC1, RCC1, CAMK4, OSTF1, PTGDS, RPS14, BPNT1, GOT2, SND1, NUBP2, HACL1, PAEP, ROPN1L, ANXA5, REG3G, PSMB6, ADAMTS1, OS9, LMNA, TRIM36, ANKRD28, DBNL, EIF2B5, CPB1, RAB14, AHCY, STRADA, KCP, CRLF3, DDX17, APOA4, ACOT7, HEBP2, PSCA, CD46, MYH9, CT83, YKT6, PSMB1, PDLIM5, PLOD3, TPP1, SLC25A3, IFT27, HIBADH, PNPLA6, ENOSF1, ACADM, ACSL3, TUBB8, SPACDR, RBMXL2, VPS13A, CAMP, TEX26, APOE, RPL6, SPRYD7, GSTP1, DNAI1, IDH3B, EIF2S2, SDF4, SPACA5, DRC8, GARIN4, PPP5C, SPMIP10, NQO2, NUP37, SERPINF2, ATRN, CCT6B, AHSA1, CAT, HPX, PHB1, PSMA2, PHKB, TOLLIP, CANT1, SPANXA1, DNAH2, NDRG2, MAT2A, CIT, KIAA0319L, LPP, TSTD1, ACAD8, GSTO1, SLFNL1, RUVBL1, MCFD2, RPL23, PTGR1, CEL, MYCBP, EIF4G1, MINPP1, SEC14L2, EFHB, WARS1, VPS35, ALDH7A1, ANKRD45, CLIC1, CAP1, SUCLG1, APOD, CLTA, KHSRP, ELOC, DCTN1, SIAE, GNPDA1, LGALS1, CFAP95, ANXA7, HDHD2, LRRFIP1, ERLEC1, CLXN, ALOX15B, SKIC8, PM20D2, MT-CO2, FBLN2, EFCAB14, NME1, EZR, RAN, CALR, RAB5B, SPMIP8, TARS1, DUT, GK2, FAH, HSPB1, ME2, CFAP107, VARS1, SEMA3F, GARIN3, GNPTG, DPP4, CFAP53, AP1M1, SMOC1, NCSTN, CD81, COPS2, GPS1, COPS4, NDUFAB1, PRPS1, CCDC39, DNASE2, SEPTIN4, REEP5, CD59, CFL1, MVD, SELENBP1, CAPNS1, NUP62, COTL1, LRRC47, LYPLA2, PPME1, OAF, EFCAB6, NSF, UGDH, HMGB2, DNAH7, CP, STIP1, UBR4, ACTRT3, ACTN1, ARHGEF7, PPIL6, ATP5F1D, TEKTL1, RPL10A
Column: Table_1.XLSX-Sheet1-Gene_names
Caption: the different treatment groups. A total of 1,759 proteins were detected in human spermatozoa (**Supplementary Table 1**)  Click here for additional data file

Genes (114): SRP9, DNAJA1, SPTBN1, GPS1, CDC34, TMSB4X, DYNC1H1, RPL32, RTN4, PSPC1, GMPS, ATP6V1H, GET3, TSN, SEC22B, FTH1, TBCA, AK2, NUCLEOLIN, ARID4A, HNRNPD, PPP6R2, DDX17, PCBP1, MYH10, TKT, TKTL2, RPL30, XRCC5, DNAH2, PPP6R1, HUWE1, VASP, MTCH2, GYG1, ADPRS, HDAC6, ACSL3, CBX3, FKBP5, HMGB1, HARS1, THOP1, A1BG, PURA, SND1, SPTAN1, NRBP1, XRCC6, LSM8, EHD1, NT5C, PLAA, PSMG1, HSD17B4, RPL8, DDX1, ARCN1, TMEM205, RBBP4, MYO1C, RPS10, VPS28, DFFA, RPE, RPS19, CRLF3, G6PD, HDLBP, ATP2A2, ACOT8, RPS17, SNX2, NADSYN1, VDAC3, RPL36A, MTHFD1, PIN1, BOLA2, TARS1, EIF4G1, NQO2, EIF3H, SF3B2, ARIH1, SNX9, PGLS, ISYNA1, DYNC1LI1, HNRNPA2B1, SBDS, LTA4H, HSPBP1, DDX3Y, CAMK4, PSME2, CHKB, METAP2, EIF4A2, APP, DDX39A, CRYZL1, DDOST, TMOD3, EIF3D, ACTL7B, TP53I3, PRPSAP2, CAPG, SH3BGRL, ILF3, TPM3, COX6C, HNRNPU
Column: Table_1.XLSX-down-Gene_names
Caption: the different treatment groups. A total of 1,759 proteins were detected in human spermatozoa (**Supplementary Table 1**)  Click here for additional data file

Genes (66): PSMD4, PSMA6, PSMF1, UBA1, PSMA7, UBA6, PSMB5, PSMB4, UBE2V1, OTUB2, UCHL3, RPS27A, PSME2, PSMG1, PSMB1, PSMD13, OTUB1, UBA5, PSMD5, PSMD6, PSMD3, PSMD11, UBTD2, HUWE1, ADRM1, CDC34, PSMC6, PSMD1, PSMD12, PSMA5, RBX1, UBR4, USP4, TRIM36, UCHL1, PSMA1, PSMC5, PSMB6, PSMD7, PSMC3, PSMD9, PSMD14, PSME1, PSMA8, USP5, PSMA3, PSME4, ARIH1, TRIML1, PSMD8, PSMC1, PSMC4, UFD1, PSMA4, USP7, UCHL5, USP14, PSMB3, PSMC2, PSMB2, UBE2N, UBE2D2, PSMA2, UBL4B, PSMD2, PSMB7
Column: Table_10.DOCX-0-Gene_names
Caption: proteasome were identified in the human spermatozoa, some of which were altered during vitrification (**Supplementary Table 14**)  Click here for additional data file

Genes (26): HSPB1, DNAJA1, DNAJC5, HSPA8, HSPA13, DNAJA4, HSPA1L, DNAJB11, HSP90AB1, HSP90AA1, HSPA4L, DNAJB6, DNAJB8, HSPA4, TRAP1, DNAJC3, HSPD1, DNAJB1, HSPA2, HSPE1, HSPA1B, HSPH1, DNAJB9, AHSA1, DNAJA2, DNAJB13
Column: Table_12.DOCX-0-Gene_names
Caption: identified in human spermatozoa and were not affected during vitrification, except the DnaJ homolog (**Supplementary Table 16**)  Click here for additional data file

Paper: PMC8284099
